Paper: PMC6006560
Gene lists read by software from the paper's tables and supplementary files (Rummagene). Names were converted to human gene symbols, whatever the organism studied; row order is not kept.

Column: 13148_2018_Article_519.nxml--Patient
Caption: availability of biobank material and are therefore at different time points after transplantation (Table **3**)  Time points longitudinal analysisp1p2p3p4p5p6p7p8p9p10p11
Genes (5): EXOSC10, EXOSC2, EXOSC6, EXOSC8, EXOSC9
